Paper: PMC7609806
Gene lists read by software from the paper's tables and supplementary files (Rummagene). Names were converted to human gene symbols, whatever the organism studied; row order is not kept.

Column: FEB4-10-2282-s001.docx-0-Table_S1_The_potential_target_genes_of_miR-335-5p_1
Caption: in HNSCC, so we focused on the oncogenes among the 35 potential targets (Table **S1**)  Table S1. The potential target genes of miR‐335‐5p  Click here for additional data file
Genes (35): ADCY3, APTX, ARPC5L, CALU, CDH11, CHFR, CRIM1, DAAM1, EEF2K, F13A1, HAND1, HIC2, HOXD8, HPCAL4, KDELR1, MAP3K2, MAX, MLLT3, MOSPD1, NR4A3, NRXN1, PGF, PPP1R3A, PPP6C, PSD3, RASA1, RNF141, RPRM, SNIP1, SORCS1, SP1, STIM2, TFDP2, UBE2G1, ZMPSTE24
